Gene lists read by software from the paper's tables and supplementary files (Rummagene). Names were converted to human gene symbols, whatever the organism studied; row order is not kept.

Genes (19): FAU, HTR1E, PSMD1, RPS13, RPS15, RPS16, RPS17, RPS18, RPS19, RPS20, RPS21, RPS23, RPS24, RPS25, RPS26, RPS27, RPS28, RPS29, RPS5
Column: pone.0121366.s003.docx-0-No_2
Caption: materials to ensure the study conducted smoothly. The detailed sample information is listed in **S1 Table**  Detailed information of SKI products, semi-products, intermediates, and the raw materials.(DOCX)  Click here for additional data file

Paper: PMC4359105
